Paper: PMC4688180
Gene lists read by software from the paper's tables and supplementary files (Rummagene). Names were converted to human gene symbols, whatever the organism studied; row order is not kept.

Column: v1.xml-Table_1-TargetGene
Genes (16): RPLP0, NOX1, GPX1, TXNRD2, TXNRD1, UCP1, SOD2, IKBKB, HMOX1, CAT, SOD1, ATF2, MAP3K5, NFE2L2, PRDX1, HSPA1A
